Paper: PMC11780120
Gene lists read by software from the paper's tables and supplementary files (Rummagene). Names were converted to human gene symbols, whatever the organism studied; row order is not kept.

Column: main.nxml-Table_2-Gene
Genes (8): GPR75, TOR1B, ANTKMT, ZNRD2, PPP1R42, DNAAF1, MRPL41, DDX39A

Column: main.nxml-Table_3-Unnamed_4
Genes (6): ADAMTS17, JAK2, PLEKHG1, LOXL2, ERICH1, CUL2

Column: mmc1.docx-0-Gene
Genes (22): ERICH1, PM20D1, ZFYVE19, RSPH14, SH2D1B, CUL2, ROBO1, PITPNC1, ILDR1, TMEM87B, IQGAP1, PCSK6, HIVEP3, JAK2, TSBP1, HOXA5, LOXL2, ADAMTS17, CRIM1, PLEKHG1, AP2A2, BICD1
